Gene lists read by software from the paper's tables and supplementary files (Rummagene). Names were converted to human gene symbols, whatever the organism studied; row order is not kept.

Genes (8): DAP3, MT-ATP6, MT-CO1, MT-CO2, MT-ND1, MT-ND2, MT-ND4, MT-ND5
Column: ppat.1012079.s008.xlsx-Fig_3A-Unnamed_0; ppat.1012079.s008.xlsx-Fig_3B-Unnamed_0; ppat.1012079.s008.xlsx-S3C_Fig-Unnamed_0

Paper: PMC10957081
